Paper: PMC2367461
Gene lists read by software from the paper's tables and supplementary files (Rummagene). Names were converted to human gene symbols, whatever the organism studied; row order is not kept.

Column: 1753-6561-1-S1-S13.nxml--Gene
Caption: Illumina data consist of 5407 single-nucleotide polymorphisms (SNPs) genotyped from 642 Caucasian families containing **1**  20 SNPs genotyped on the loci of 14 putative RA candidate genesPTPN22CTLA4TNFRSF1BPADI4HAVCR1IBD5SLC22A4IL3IL4SUMO4DLG5CARD15RUNX1MIF
Genes (13): SUMO4 CTLA4 PADI4 RUNX1 IL3 TNFRSF1B HAVCR1 NOD2 IL4 SLC22A4 PTPN22 MIF DLG5
